Gene lists read by software from the paper's tables and supplementary files (Rummagene). Names were converted to human gene symbols, whatever the organism studied; row order is not kept.

Genes (7): ATP11A, IRS1, PCBP3, CDKN2B, ADCY5, FOXN3, CSMD1
Column: 13059_2014_522_MOESM12_ESM.xlsx-Sheet1-Gene_symbol

Genes (10): CAMK1D, F3, BCL11A, DUSP9, CDKN2B, PTPRD, ADCY5, IRS1, HNF4A, CMIP
Column: 13059_2014_522_MOESM11_ESM.xlsx-Sheet1-Gene_symbol

Genes (145): LIMK2, BAGE3, ETV1, HIPK1, CDH13, PJA2, CNOT6L, G3BP2, AMN1, ZXDC, CLYBL, SINHCAF, KIAA0232, BPNT2, EPAS1, LDLRAD4, SLC35F1, ERBB4, PLEKHM3, STX16, CHD7, TRIM9, ICE1, RAP1A, DCC, ARHGAP36, RFX4, PLA2G3, XYLT2, GAS7, SOX5, CACNA1C, C10orf71, CILK1, SACK1A, TRIM67, PICALM, HAO1, ATP11C, ATXN7L3, APLP2, SMOC1, RANBP2, MAP1A, OPCML, TRAM1L1, CPEB3, ABAT, IMPG2, CDC42SE1, STX3, KAZN, ZDHHC9, NFAT5, XPOT, CNNM4, ETF1, TIGIT, CSNK1G1, PCDH9, POPDC1, DCBLD2, BAGE5, DYRK1A, AEBP2, NAP1L1, PSD4, TRPA1, CLMN, CCDC126, ARFGEF3, AGO1, SLC4A1, SDC1, EXOC1, KIF3A, ESR1, EGR2, GABRE, CREBZF, TOX, MAPKAP1, SPCS2, SDK1, NR3C1, DGKB, TENT5C, ZBTB34, NPTX1, SCN2A, BAGE4, PRR3, USP53, MEIS1, ESRRG, SPTSSA, ARHGEF6, FAF2, MVB12B, SEMA6D, DEPDC1B, FBXO11, BAG5, RFX3, TBC1D22B, DNAJC3, BTBD9, SNX18, PHIP, NPAS3, TANC2, SBNO1, DNAJA2, MIER3, FBXO28, SFXN2, AKIRIN2, ELAPOR2, HAS3, MIF4GD, KLF3, SLC7A14, CD44, PPARGC1A, OCLN, AGBL4, WDR33, NACC2, HNRNPU, RPL37A, TFAP2B, LIFR, JPH1, CELF2, SEC63, LAMP1, APOOL, KDM7A, ZNF503, SOS1, ARHGEF12, IRS1, DGKE, NCOR1, ZMYM2
Column: 13059_2014_522_MOESM19_ESM.xls-Sheet1-Gene_symbol

Genes (207): G6PD, F8, SNX12, CLCN5, OCRL, SYTL5, RADX, INTS6L, PHKA1, C1GALT1C1, PRICKLE3, USP51, SRPK3, F8A1, KIF4A, APEX2, NAP1L2, TBC1D25, MTM1, TMEM255A, RPL10, ZXDA, MID1IP1, PRPS2, AR, ZNF41, MPP1, LRCH2, MED12, RPS6KA6, SMS, WDR44, NKRF, ZNF275, APOOL, IDS, APLN, PPP1R3F, SSR4, PRRG1, SYN1, RTL5, EOLA1, TCEAL1, BEX3, HDAC6, HTATSF1, PQBP1, GLUD2, PIGA, CACNA1F, SPIN3, FUNDC2, RTL8C, OTUD5, ARMCX6, CCDC120, POLA1, IDH3G, ATP6AP1, LAMP2, TBC1D8B, PRAF2, RP2, MECP2, PBDC1, LAGE3, IGBP1, TCEAL8, BCORL1, MTCP1, SLC35A2, TMEM35A, GNL3L, MID2, BEX2, NEXMIF, FANCB, NDUFB11, PDZD4, ZNF75D, HMGB3, TCEAL2, TMSB15A, SHROOM4, ELK1, TIMM17B, JADE3, PDHA1, GPRASP2, PIM2, CASK, TAF9B, CHST7, OGT, SLC25A53, TSPYL2, CENPI, ATRX, DYNLT3, CHIC1, ZBTB33, NSDHL, PORCN, ARMCX5, FAM3A, NUDT10, ARAF, GPRASP3, GK, NLGN3, NONO, MTMR1, RBMX2, RPGR, TMEM185A, UXT, UBL4A, BGN, AKAP14, TMSB15B, FAM199X, PLXNA3, RAI2, TFE3, TAF1, ZXDB, XIAP, OPHN1, SCML2, AIFM1, NUDT11, PCYT1B, MORC4, PCSK1N, KCNE5, DLG3, MTMR8, DUSP9, ZDHHC9, RBM3, SUV39H1, SRPX, STAG2, LONRF3, RPS6KA3, PDK3, SLC9A6, SMARCA1, DNASE1L1, ACSL4, PHF8, SLC25A5, YIPF6, KLHL15, FTSJ1, NDUFA1, STK26, ZNF449, WDR45, RAB39B, WDR13, KRABD4, VMA21, SCML1, CCDC22, GPR173, ARMCX3, ZMYM3, RBMX, FAM50A, GABRE, RLIM, GSPT2, AMOT, TRO, GDI1, PRDX4, MOSPD2, KLF8, RBM10, CSTF2, HCCS, IL13RA1, ZNF81, DKC1, RRAGB, UBE2A, CCNQ, THOC2, RTL8A, SLC10A3, SLC25A14, MAGED2, MAP7D3, RAP2C, WNK3, GPR34, EMD, TMLHE, EBP, BEX4, TRMT2B, GPKOW, PGK1, CMC4, FLNA
Column: 13059_2014_522_MOESM13_ESM.xlsx-Sheet1-No_escape_from_Xi

Genes (123): CHM, ATG4A, LDOC1, TKTL1, PIN4, USP11, NAP1L3, FAAH2, SYP, COL4A6, WWC3, ABCD1, FGD1, CDKL5, TIMM8A, SAT1, REPS2, ASB11, COX7B, ALG13, BCOR, TAB3, ITM2A, RGN, ERCC6L, CLCN4, PLS3, TCEAL7, SH3KBP1, MORF4L2, MSL3, LAS1L, TSPAN7, KCND1, LPAR4, LANCL3, RPL36A, NAA10, FOXO4, PAK3, RAB9B, MAGEH1, CUL4B, VCF2, RAB40A, NKAP, EFNB1, GPC4, VBP1, ABCB7, TSPAN6, GLRA2, SLC25A43, ARMCX2, ACOT9, UPF3B, GLA, TCEAL4, TMEM187, TIMP1, TSR2, DOCK11, ZNF185, PRPS1, PHF6, ARMCX4, GRIPAP1, ZC4H2, PSMD10, MAGIX, TCEAL9, MCTS1, FMR1, MOSPD1, KLHL13, GPR143, GAB3, RENBP, MAGEE1, SYTL4, ATP7A, PABIR2, HPRT1, TRPC5, CD99L2, GCNA, NHS, BRCC3, AMMECR1, MID1, SLITRK2, L1CAM, HSD17B10, RIBC1, RBM41, UTP14A, CHRDL1, PABIR3, FRMPD4, PJA1, ARHGAP6, ARMCX1, ATP6AP2, BEX1, CXorf38, SLC38A5, DMD, HUWE1, SH3BGRL, ENOX2, MSN, NXT2, TMEM164, PDZD11, CITED1, SLC9A7, PHKA2, STARD8, SMC1A, IRAK1, PWWP3B, STEEP1, HCFC1
Column: 13059_2014_522_MOESM13_ESM.xlsx-Sheet1-Partial_escape_from_Xi

Genes (32): DDX3X, CLTRN, EIF1AX, USP9X, CTPS2, SYAP1, PNPLA4, TRAPPC2, RBBP7, IQSEC2, ARSL, TXLNG, RPS4X, EIF2S3, AVPR2, NLGN4X, CDK16, OFD1, IKBKG, AP1S2, RAB9A, MED14, STS, ZFX, PIR, UBA1, GEMIN8, KDM5C, CA5B, MAOA, ARSD, TCEANC
Column: 13059_2014_522_MOESM13_ESM.xlsx-Sheet1-Complete_escape_from_Xi

Genes (47): ATXN3L, EDA, NKAP, ARSD, KRABD4, TCEAL3, RPS4X, TAF7L, RAI2, PRRG1, GABRE, HCCS, SPIN2A, GJB1, ZRSR2, EGFL6, MID2, HEPH, KIF4A, NRK, KDM5C, MPP1, SMC1A, GEMIN8, ALG13, UBA1, CENPI, EIF2S3, ACE2, ZFX, DACH2, AR, SYAP1, GABRQ, KDM6A, ARSL, MAGIX, F8A1, STS, PABPC1L2A, EIF1AX, TFE3, APLN, DDX3X, PNPLA4, UPF3B, ERCC6L
Column: 13059_2014_522_MOESM17_ESM.xlsx-Sheet1-DNA_methylation

Genes (190): LAMP2, HMGB3, PRAF2, ITGB1BP2, AKAP14, PRRG1, C1GALT1C1, OTC, ZNF449, EOLA1, SLC9A6, DNASE1L1, HTATSF1, RBMX2, ZNF81, XIAP, PIGA, RAI2, WNK3, BEX4, ARMCX3, PRPS2, CLCN5, MAMLD1, EZHIP, MTMR8, HDAC6, FANCB, ARMCX5, GPKOW, TAF1, USP51, KLHL15, TMSB15B, SHROOM4, YY2, GLUD2, PDHA1, MOSPD2, TREX2, WDR45, STK26, GSPT2, APEX2, BCORL1, GPR173, ELK1, MID1IP1, TMEM255A, TMLHE, OGT, ZNF41, TMEM35A, KRABD4, INTS6L, MTCP1, IGBP1, PDZD4, TBC1D8B, IDH3G, PPP1R3F, APLN, RP2, UBL4A, MED12, SPIN3, NDUFA1, MTMR1, FTSJ1, BGN, GPRASP2, YIPF6, MAP7D3, WDR44, CFP, TMEM185A, JADE3, TFE3, FLNA, MID2, KLF8, PORCN, VMA21, ALAS2, PCSK1N, FAM199X, NKRF, RLIM, TIMM17B, SRPK3, NUDT10, IDS, HCCS, ATRX, LONRF3, DRP2, SCML1, ATP2B3, SLC25A5, NEXMIF, SLC25A53, FOXP3, SYTL5, WDR13, NONO, NLGN3, RPS6KA3, TSPYL2, UBE2A, TRMT2B, PGK1, SATL1, UXT, DKC1, CENPI, GPRASP3, CCDC120, TCEAL2, DYNLT3, NUDT11, SMS, TRO, AR, PBDC1, TAF9B, GABRE, F8, TBC1D25, SYN1, NSDHL, BEX2, ZNF275, ATP6AP1, OCRL, SRPX, SMARCA1, GK, ASB12, PRICKLE3, LRCH2, SLC35A2, CSTF2, NDUFB11, ARR3, AIFM1, MTM1, AMOT, APOOL, MORC4, ZNF157, FAM50A, CHST7, CACNA1F, MAGED2, MPP1, RIPPLY1, KIF4A, CMC4, CXCR3, OPHN1, PHF8, ARMCX6, GPR34, DLG3, PHKA1, EBP, RBM10, IL13RA1, KCNE5, PFKFB1, FAM3A, DUSP9, PLXNA3, ZDHHC9, SCML2, ARAF, F8A1, ZXDA, G6PD, PQBP1, RPL10, SLC10A3, OTUD5, SLC25A14, PCYT1B, ZNF75D, BEX3, CASK, RBMX, POLA1
Column: 13059_2014_522_MOESM14_ESM.xlsx-Sheet1-No_escape_from_Xi

Genes (131): KLHL13, TSPAN7, PLAC1, REPS2, RENBP, HUWE1, TCEAL4, GPR143, ATP11C, DOCK11, PIN4, SLC38A5, BRS3, BRCC3, PDZD11, MORF4L2, SASH3, TCEAL7, RAB40A, TAB3, ITM2A, MSN, RGN, PABIR3, IRAK1, STEEP1, PHF6, L1CAM, NXF3, ABCB7, ATP6AP2, NXT2, ATP7A, ARMCX4, SLC9A7, BEX1, COL4A6, PWWP3B, TBL1X, NHS, TKTL1, BCLAF3, RS1, MID1, WWC3, RIBC1, MAGEA8, CCNB3, GATA1, GPC4, MAGIX, SRPX2, SLITRK2, KCND1, BCOR, HPRT1, NAP1L3, SH3KBP1, ARHGAP6, ASB11, ZC4H2, GLRA2, GCNA, ZNF185, PLP1, ARMCX1, FAM9C, PRPS1, HSD17B10, ARMCX2, CHRDL1, ACOT9, CUL4B, GPM6B, WAS, CLDN2, SLC25A43, MXRA5, PRKX, MAGEE1, ALG13, LPAR4, RAB9B, UTP14A, CLCN4, USP11, CITED1, PAK3, ENOX2, LHFPL1, PLS3, SYP, BTK, LANCL3, CHM, FRMPD4, DMD, CDKL5, VCF2, TMEM187, CD99L2, PNMA5, RHOXF2, CLIC2, FMR1, RPA4, AMMECR1, TMEM164, EDA2R, MOSPD1, MAGEH1, FAAH2, CD40LG, PJA1, TRPC5, GRIPAP1, EFNB1, ERCC6L, STARD8, GRPR, LAS1L, FGD1, PABIR2, MCTS1, XPNPEP2, HCFC1, MSL3, SAT1, GAB3, SYTL4, FOXO4
Column: 13059_2014_522_MOESM14_ESM.xlsx-Sheet1-Partial_escape_from_Xi

Genes (19): STS, CTPS2, ZFX, ARSL, ARSD, OFD1, IQSEC2, TRAPPC2, XG, UBA1, GYG2, RPS4X, DUSP21, IKBKG, AP1S2, NLGN4X, AVPR2, PIR, CLTRN
Column: 13059_2014_522_MOESM14_ESM.xlsx-Sheet1-Complete_escape_from_Xi

Genes (77): TMEM200C, ABHD17C, NKAPL, BFSP2, HDAC4, KIF4B, SPACA1, RXFP3, DAZL, PRR23A, RP1, TUBB, RTN4RL2, CRB1, DPPA5, TNFSF9, KRT77, MIS18BP1, IKZF1, UBLCP1, GRM8, BAZ2B, CILP2, SYCP1, KATNBL1, ADGRG7, HLA-G, METTL24, SLFN13, OR2A5, SLC17A7, PLAC8L1, ZC3H12D, MSH4, TLE1, RFTN1, CDH20, B4GALNT4, ACSM1, CNTNAP2, N4BP1, PXDNL, CSPG4, TDRD5, EGR2, HAPLN4, RCC2, SRSF6, PRR23C, HLA-C, PRR23B, BOLA1, CSMD1, PRDM9, ANGPTL6, GDF6, EIF5A2, FAM228A, FBXO47, CAVIN1, CROCC, DDX43, LHX8, PPEF2, MTCL3, POU3F2, DYDC2, EHD2, CLYBL, PRRT4, MIER2, FIGLA, HLA-DQB2, B3GNT6, GJB2, STX11, KLF1
Column: 13059_2014_522_MOESM2_ESM.xlsx-Sheet1-Gene_symbol

Genes (9): MIER2, CDKN2B, SLFN13, SHLD2, SPESP1, DDX43, STX11, ATF4, ACSM1
Column: 13059_2014_522_MOESM15_ESM.xlsx-Sheet1-DNA_Methylation

Genes (40): UBA1, ITGB1BP2, ERCC6L, PGAM4, APLN, RAI2, MAGIX, EGFL6, F8A1, ACE2, EFHC2, GABRE, HEPH, ARSD, MID2, HCCS, MPP1, OTC, TCEAL3, RPS4X, TFE3, PRRG1, CENPI, GJB1, GABRQ, KIF4A, ZFX, GYG2, AR, KRABD4, BMX, ALG13, STS, ATXN3L, ZFP92, TAF7L, DACH2, EDA, ARSL, DMRTC1
Column: 13059_2014_522_MOESM18_ESM.xlsx-Sheet1-DNA_methylation

Genes (7): GREB1, BCL11A, FDPS, ZNF532, PRPH, SCIN, HMGA1
Column: 13059_2014_522_MOESM16_ESM.xlsx-Sheet1-DNA_methylation

Genes (202): PLXNA4, PRP4K, IARS2, PCGF3, ARHGAP42, GATAD2B, IPO8, STC2, PRSS23, TSHZ2, CXCL2, AGL, GBP1, SMAD5, BACH1, TASOR2, DNAJC6, NSG2, PDCD4, FRS2, PLAG1, PDZD2, GNB4, TRIM2, PCED1A, PTPRJ, SMARCC1, RAVER2, NSUN5, CXCL12, LRP6, TSHZ1, NUAK1, ITGB8, SSPN, PURA, NKD1, ORC4, SLC25A12, KLF12, ARHGEF37, KCNK10, ELAVL2, NFATC2IP, ZNF536, SF3A3, MDH2, GABBR2, SLITRK1, SSH2, KAZN, DENND6A, LEP, VAMP1, CHD9, MOSPD2, GBP3, ZC3H12C, HMGB3, GDAP2, EYA2, EPHA4, ARID2, UST, RPS6KA3, CRIPT, CCSER2, CHL1, RPS10-NUDT3, BICDL1, ZFP91, HCN1, CDC42, PRKCE, HSPA9, ZNRF1, CAPN3, SRRM2, FECH, MCTP1, ATXN1, ITGA11, CACNB4, USP46, CTNND2, TTYH2, PCSK1, TMUB2, RBM8A, HOXB3, RADX, IDE, SELENOH, TTN, FSTL5, ZNF785, ATP13A3, SPIRE1, PLS3, CD40LG, FAM168B, TRHDE, IGFBP5, RAB11A, SESTD1, PTEN, CPD, MPP7, IGF1R, CUX1, DHCR24, MTSS1, MAP1B, CYCS, RBFOX2, TBC1D15, TLL2, RGS6, XRCC5, GREB1, ARPP19, PEX19, ZNF250, TAB3, PAPOLG, TEAD1, OLA1, SH3PXD2A, FZD7, SLC25A14, TAP1, MRTFB, GPRASP3, CREBZF, EPN2, GAREM1, DCUN1D5, NYAP2, UBN2, PAK5, FRMD4A, MCM9, KDM5B, ZNF148, ANTXR2, TMEM242, HNRNPA3, COPS2, C11orf87, ATP2C1, HUNK, EXOC5, PCDH9, PCDH20, MED1, ZNF853, CAMK2G, NDP, RASSF5, MTMR4, HELZ, PPM1A, NFIB, SNX16, APBB2, NAA50, ZNF608, NUDT3, ADAM22, UBAP2L, PURB, TMEM236, DCLK1, SLC8A1, PSMD9, BAHCC1, PWWP2A, XPO1, ARMC8, NRP2, NPAS3, CPEB3, TMEM170B, EYA3, IRS2, YIPF6, ZKSCAN1, KIN, SP8, BNC2, GFRA1, SLC7A11, IGDCC4, DCAF17, GRM6, ZMYND11, NOX4, SC5D, CTDSPL2, SLC39A8, KRAS, SMAD2
Column: 13059_2014_522_MOESM20_ESM.xls-Sheet1-Gene_symbol

Genes (6): XPOT, PRSS23, ZC3H12C, MVB12B, ARPP19, SPIRE1
Column: 13059_2014_522_MOESM21_ESM.xls-Sheet1-Gene_symbol; 13059_2014_522_MOESM21_ESM.xls-Sheet1-Accession

Paper: PMC4256841
